Paper: PMC6545070
Source: Rummagene, which extracts columns of genes from supplementary tables. Genes are given as human symbols even where the study used another organism, and not in the table's order.

Column: v1.xml-Table_2-Risk_allele
Genes (12): BIN1, CD33, CLU, CR1, EPHA1, INPP5D, NBPF1, NME8, PLCG2, SORL1, TREM2, ZCWPW1
